Paper: PMC12040975
Gene lists read by software from the paper's tables and supplementary files (Rummagene). Names were converted to human gene symbols, whatever the organism studied; row order is not kept.

Column: Table1.xlsx-TableS1-SASP_orthologs_plus_mar-Hs_ENSEMBL_ID
Genes (440): CAVIN1, TUBB4B, CRIP2, FN1, BASP1, ACLY, CCT4, APEH, AGRN, PDXK, MAT2A, KPNB1, EEF1G, EIF4A1, HSPA5, SMS, UGP2, NELFCD, TKT, AIP, PRKCSH, FBLN1, ERP44, RAD23B, AIMP1, CTSL, MAN2B2, VASP, QPCT, EIF6, NAP1L1, PRDX6, PPP1R14B, ANXA3, RPS4X, DPYSL3, CTHRC1, TUBA1A, RPL19, ATP5F1A, HSPA9, HSP90AB1, SFPQ, HINT1, CDH13, EIF3D, NUP155, NDRG1, EIF3F, HSP90AA1, PTX3, DPYSL2, ATP5F1B, C1S, PSMB1, TUBA1B, ANXA2, GRPEL1, IGFBP7, NUCB2, NRP1, CCT7, RPL12, TRAPPC6B, PSMD2, SEPTIN7, VCP, EFNB1, HSPE1, COPA, NANS, FLNB, DYNC1H1, FDPS, CXCL8, YWHAG, NIBAN2, RAB5C, MVP, TXNDC17, MYL6, QSOX1, HSPB1, PCMT1, CBX3, CTPS1, UGDH, CAPZB, RPS16, TP53, G6PD, SSB, NPM1, PHB1, RPL4, RPS5, EIF4G1, COL6A3, PSMA5, ENO2, MINPP1, HBA1, HNRNPK, LMNB1, EEF1B2, PDIA6, AHNAK, MYC, HSPD1, PGK1, CDK16, SLC39A14, CLIC5, LDHA, SOD1, MACF1, KIF5B, CTSC, USP14, CDC37, ACTC1, JPT1, RPL10, ALDOC, PLOD1, APP, CCT3, DCTN2, RUVBL2, ACTR2, CSRP1, GBE1, GNB2, CAPN2, LAMB2, PGAM1, TFPI2, PPIB, PA2G4, EIF3C, CARS1, PLIN3, MAP1B, TUBB2A, NES, PHGDH, AKR1A1, CDKN1A, ENPP2, SARS1, PTBP1, PLOD3, ZYX, JUN, LDHB, NAMPT, ARPC1B, MMP9, PGM1, PSMC5, TPD52L2, COPS8, CAPNS1, RPS11, HNRNPDL, PDCD6IP, CLTA, POSTN, FLII, COL6A1, LMAN1, LAMB1, EPRS1, VAT1, PRDX4, CDV3, EMILIN1, DBN1, MAN2B1, ANXA1, TPM2, RPSA, GALNT2, HNRNPU, STIP1, YBX1, PLOD2, TNC, PRDX5, MDH1, ENO3, TWF2, MIF, MVD, CSE1L, IGFBP5, THBS2, OTUB1, NUTF2, PSMC6, CCT6A, MRC2, ACOT7, RPS8, GSTO1, MMP14, PSMA1, ALDOA, YWHAB, PPIA, DYNC1I2, ARPC3, RPS29, PFDN1, IQGAP1, PRCP, EZR, HNRNPM, LRRC59, UBE2D3, VAMP3, RPL36, LSM3, P4HA1, AHCY, NT5E, ANXA6, H2AX, PLAT, SPTBN1, CLEC3B, RPL10A, LRRC47, RAB1A, GM2A, VIM, RNH1, COL15A1, HNRNPH1, HNRNPA1, CAPZA1, ANXA11, EHD1, SEPTIN9, CLIC4, VPS35, ITGA5, ACAT2, CDKN2A, IGFBP2, TPT1, DYNLRB2, ADSS2, B2M, PSMA2, ITGA2, CSPG4, F3, EEF2, LAMC1, MYH9, PDIA3, GLUD1, CYB5R3, SET, NARS1, YWHAZ, ATP2B4, TPBG, WARS1, LAMC2, RPL11, TLN1, UBA1, SOD2, TUBB2B, CLTC, CYFIP2, LOXL2, TXN, BGN, TPM3, HMGA2, RTCB, GDI1, ADH5, RPS3, PAFAH1B1, CPNE1, CPOX, TPP1, SERPINE2, VBP1, PDLIM4, PSMC2, PSMD6, UBE2D2, PFN1, TWSG1, PYGB, ACTB, CLIC6, P4HA2, TUBB1, FSCN1, VCL, RBMX, PRDX1, SERPING1, SNRPG, COLGALT1, CST3, ATOX1, ILK, RPS7, GDI2, NUDT5, GLRX, PAICS, PSAP, IDH1, GANAB, ILF3, RPS12, RB1, THBS1, YWHAH, LRP1, PDIA4, TCP1, FERMT2, AARS1, HSPH1, CBR1, EEF1A1, CFI, PGLS, PEA15, PRDX2, STAT1, SERPINH1, SEMA7A, GNAI2, SH3BGRL3, FRYL, CORO1C, RPL18A, PGM3, STC1, SHCBP1, HSPA8, AP2A1, CTSB, CALU, IGFBP3, LAMA4, CD44, RPL30, PLS3, PRKAR2A, HMGA1, ARPC4, ECM1, RPS19, CD81, TUBB6, ESD, GNB1, COPB2, CAP1, DCN, ARCN1, GARS1, LASP1, PKM, ACTR1B, KRT5, EIF2S3, DYNLRB1, GAPDH, P3H1, NME2, VDAC1, LMNA, CCT8, HRAS, PCOLCE, ADAM10, USP5, PSMA4, AKAP12, EEF1D, PLEC, RPS28, ANPEP, CTSZ, CALD1, ERO1A, FASN, TRAP1, MAPRE1, NPEPPS, GSTP1, PDLIM1, PPFIBP1, PIN1, SIL1, CLIC1, TGFBI, LDLR, PARVA, RHOA, ENO1, SERBP1, PFKP, PARK7, LTBP1, GLRX3, CSRP2, COTL1, HNRNPH3, RAC1, RPS14, SND1, ATIC, C3, HEXB, SEC13, CCT5, TXNL1, RNASET2, LAP3, FKBP10, PSME1, VGF, SEC22B, P4HB, ITGB1, YWHAQ, VASN

Column: Table1.xlsx-TableS1-SASP_orthologs_plus_mar-Hs_Symbol
Genes (441): GAPDH, RPS11, TUBB2A, CAVIN1, RPS14, RTCB, VIM, HSPB1, YWHAQ, HNRNPA1, LMNA, RPL18A, SERPINE2, EEF1A1, YWHAZ, PHGDH, H2AX, OTUB1, PSMD2, ACTR1B, PPIA, TPBG, FASN, EFNB1, ANXA6, VGF, DYNC1I2, NANS, PPP1R14B, IQGAP1, PGK1, CAPZB, CXCL8, ARPC4, FKBP10, PFKP, CLEC3B, RPS8, PSAP, CCT7, COL15A1, FSCN1, YBX1, CSRP2, TPP1, PPIB, FN1, SARS1, FBLN1, CDKN1A, UGDH, TUBB6, ITGB1, ATOX1, SEPTIN9, PSMC2, TRAPPC6B, RAD23B, C3, MINPP1, P3H1, IGFBP3, LRRC59, GALNT2, G6PD, SMS, GDI2, PSMA4, MRC2, HNRNPU, CLTC, PSMA5, PDCD6IP, COPB2, EIF6, CLIC4, PLS3, SOD1, UBE2D2, PDLIM4, SFPQ, VDAC1, C1S, DPYSL3, HEXB, EEF2, ATP2B4, HNRNPH3, TPT1, TPD52L2, PGM1, ARCN1, ATP5F1A, USP5, PDIA3, ATP5F1B, GM2A, EEF1D, HSP90AB1, GLRX, PSMC5, NDRG1, CTSL, FERMT2, SEMA7A, EIF3C, SND1, NRP1, LSM3, DCTN2, LRRC47, TXNDC17, F3, EMILIN1, PA2G4, ARPC1B, TUBA1B, PHB1, RPL10A, LDHB, VCL, RHOA, RNH1, RPL11, MMP14, MACF1, MAN2B2, CTSC, NUDT5, NIBAN2, EHD1, CYFIP2, RPS4X, RPS12, MDH1, RPSA, IGFBP7, LAMC2, DCN, AKR1A1, CTSB, PLAT, LRP1, CCT5, RPS3, VASN, TXN, CST3, CCT3, CDV3, ACTC1, HMGA2, RBMX, SH3BGRL3, SEC22B, LTBP1, HNRNPM, B2M, ERP44, RAC1, EEF1G, COPS8, HMGA1, CLIC5, APEH, MVD, HNRNPH1, PCOLCE, LDLR, ATIC, GSTO1, SOD2, TXNL1, PAICS, GNB2, NPM1, VASP, CDC37, ITGA5, PYGB, CARS1, UBE2D3, HINT1, ENO1, PSME1, LAP3, HRAS, YWHAB, LMAN1, CD81, RPS7, LAMA4, GLUD1, COPA, SET, NUCB2, PRDX6, NUP155, MVP, PLOD1, TRAP1, GSTP1, LAMC1, RPS29, IDH1, CD44, CAPN2, AHNAK, HSPE1, TFPI2, NUTF2, AHCY, HBA1, EEF1B2, JPT1, SIL1, PGM3, CDH13, PGLS, AKAP12, PDIA6, TWF2, HSPA9, LDHA, DYNLRB2, FRYL, FLII, CTHRC1, YWHAG, KPNB1, LAMB1, CSPG4, PSMD6, PDXK, USP14, LASP1, CAP1, POSTN, CRIP2, ANXA3, VBP1, ACLY, TP53, SERPINH1, MYL6, IGFBP2, ESD, ENO3, RPS5, RB1, RUVBL2, CCT8, PSMA1, HNRNPK, PDLIM1, TUBB2B, ANXA11, HSPD1, GBE1, P4HA2, LMNB1, P4HA1, FLNB, CSRP1, CPOX, VAT1, CALU, EIF4A1, IGFBP5, VAMP3, RNASET2, COLGALT1, APP, RPL19, AARS1, CFI, CCT4, GARS1, ACAT2, HSPA5, CPNE1, KIF5B, PLOD3, CTSZ, ADH5, PFDN1, PARVA, CYB5R3, COTL1, CAPZA1, GNAI2, AIP, CDK16, NELFCD, TNC, CDKN2A, SEPTIN7, PRDX1, QSOX1, GDI1, PKM, GRPEL1, SSB, CLTA, PIN1, GLRX3, NES, YWHAH, ADAM10, TPM2, ENO2, ILK, BASP1, PRDX2, MAN2B1, LAMB2, NT5E, UBA1, TKT, EIF4G1, AGRN, EIF3D, RPS19, PRCP, ENPP2, EPRS1, DYNLRB1, BGN, ITGA2, MIF, PSMA2, CCT6A, CBR1, DBN1, THBS1, GNB1, WARS1, MYH9, EIF3F, CLIC6, RPL36, RAB1A, HSP90AA1, ALDOA, PTX3, AIMP1, KRT5, AP2A1, ACTB, VCP, MMP9, UGP2, PLEC, SNRPG, PRDX4, ZYX, SERPING1, FDPS, GANAB, RPS16, DPYSL2, RPS28, CTPS1, ACTR2, PEA15, LOXL2, CAPNS1, PRDX5, HSPA8, ECM1, TUBB4B, CSE1L, DYNC1H1, MAT2A, PPFIBP1, MAPRE1, TLN1, ACOT7, TWSG1, MYC, CBX3, HNRNPDL, ANPEP, PSMB1, PGAM1, COL6A3, P4HB, QPCT, ADSS2, SEC13, RPL4, HSPH1, PTBP1, RPL30, STC1, NPEPPS, TGFBI, SHCBP1, TUBB1, NME2, ILF3, SPTBN1, NAP1L1, PDIA4, PAFAH1B1, TUBA1A, COL6A1, ERO1A, SLC39A14, TPM3, RPS18, ANXA2, PLIN3, PSMC6, THBS2, SERBP1, MAP1B, NAMPT, TCP1, PFN1, STIP1, ARPC3, NARS1, EIF2S3, PLOD2, ANXA1, RPL10, RPL12, CALD1, JUN, CLIC1, VPS35, PCMT1, PARK7, ALDOC, EZR, PRKCSH, STAT1, PRKAR2A, RAB5C, CORO1C
